Paper: PMC7065313
Source: Rummagene, which extracts columns of genes from supplementary tables. Genes are given as human symbols even where the study used another organism, and not in the table's order.

Column: 13148_2020_830_MOESM1_ESM.docx-4-Unnamed_0
Caption: Of the nine PCs, only one (PC7) was associated with the eMRS (Fig. **1**)  Additional file 1. Supplemental Table 1. Loadings for each of the top nine principal components. Supplemental Table 2. Definitions of housing quality indicators. Supplemental Table 3. Associations between housing quality indicators and epigenetic mortality risk score. Supplemental Table 4. Associations between PC7 and CpGs which compose the eMRS stratified on neighborhood greenspace. Supplemental Table 5. Pearson correlation (r2) between DNA methylation-derived cell counts and the neighborhood quality principal components used in the analyses. Supplemental Table 6. Associations between PC7 and the epigenetic mortality risk score after additional adjustment for cell counts. Supplemental Figure 1. Distribution of the epigenetic mortality risk score (eMRS) in Detroit Neighborhood Health Study participants. Supplemental Figure 2. Distribution of the percentage of large mature trees observed in the neighborhoods for the study participants. Supplemental Figure 3. Histogram of the distribution of community gardens observed within the neighborhoods for the study participants
Genes (3): PCSK5, PCSK7, PCSK9
